Source: Rummagene, which extracts columns of genes from supplementary tables. Genes are given as human symbols even where the study used another organism, and not in the table's order.

Genes (15): PSMC3, HIGD1A, PSMA7, PSMD3, HIF1AN, UBE2D2, PSMB5, PSME4, EP300, PSMD1, EGLN2, PSMB6, PSMC2, VEGFA, ELOC
Column: Data_Sheet_1.docx-0-75_hypoxia-related_genes
Caption: Seventy-five hypoxia-related genes (**Supplementary Table S1**)  Click here for additional data file

Genes (15): PSME2, PSMD13, CREBBP, PSMD10, UBC, UBB, PSMD5, PSMB11, PSMD6, ELOB, PSMF1, AJUBA, PSMD11, PSMB10, CA9
Column: Data_Sheet_1.docx-0-75_hypoxia-related_genes_1
Caption: Seventy-five hypoxia-related genes (**Supplementary Table S1**)  Click here for additional data file

Genes (15): PSMB4, PSMA1, PSMD2, PSMC6, PSMD14, PSMC4, PSMB2, LIMD1, PSMA8, RBX1, UBE2D1, PSMD9, PSMC5, PSMB7, PSMB1
Column: Data_Sheet_1.docx-0-75_hypoxia-related_genes_2
Caption: Seventy-five hypoxia-related genes (**Supplementary Table S1**)  Click here for additional data file

Genes (15): PSMD8, PSMD12, CUL2, EGLN3, PSMA3, PSMA6, PSMB8, PSMC1, ARNT, PSMB3, HIF3A, PSMA4, WTIP, EGLN1, VHL
Column: Data_Sheet_1.docx-0-75_hypoxia-related_genes_3
Caption: Seventy-five hypoxia-related genes (**Supplementary Table S1**)  Click here for additional data file

Genes (15): PSMA2, PSMD4, HIF1A, PSMB9, PSMD7, EPAS1, PSMA5, RPS27A, EPO, CITED2, PSME1, PSME3, UBE2D3, SEM1, UBA52
Column: Data_Sheet_1.docx-0-75_hypoxia-related_genes_4
Caption: Seventy-five hypoxia-related genes (**Supplementary Table S1**)  Click here for additional data file

Genes (5): CARS1, LPCAT3, HSPA5, CS, CDKN1A
Column: Data_Sheet_1.docx-1-24_ferroptosis-related_genes
Caption: Seventy-five hypoxia-related genes (**Supplementary Table S1**)  Click here for additional data file

Genes (5): GLS2, ALOX15, ACSL4, SAT1, EMC2
Column: Data_Sheet_1.docx-1-24_ferroptosis-related_genes_1
Caption: Seventy-five hypoxia-related genes (**Supplementary Table S1**)  Click here for additional data file

Genes (5): TFRC, FANCD2, DPP4, RPL8, NFE2L2
Column: Data_Sheet_1.docx-1-24_ferroptosis-related_genes_2
Caption: Seventy-five hypoxia-related genes (**Supplementary Table S1**)  Click here for additional data file

Genes (5): MT1G, NCOA4, ATP5MC3, GPX4, FDFT1
Column: Data_Sheet_1.docx-1-24_ferroptosis-related_genes_3
Caption: Seventy-five hypoxia-related genes (**Supplementary Table S1**)  Click here for additional data file

Paper: PMC9148996
